Source: Rummagene, which extracts columns of genes from supplementary tables. Genes are given as human symbols even where the study used another organism, and not in the table's order.

Genes (165): SNRK, TGFBR2, AURKA, SBK1, PHKG2, MAP3K3, IKBKE, COQ8A, COQ8B, IGF1R, EPHB1, MAP3K1, HUNK, IKBKB, LTK, MAP4K1, ACVR2B, NEK5, TAOK1, KIT, DYRK1B, EIF2AK1, TEC, CSNK1A1L, INSRR, NEK7, MAP4K3, EPHA3, PAK5, NUAK2, BMX, EPHB3, SRPK2, CILK1, PAK3, CSNK1G1, SRMS, PIM2, BMPR1A, CDC42BPG, EGFR, CDK18, ALK, PIK3CB, STK10, BMPR2, PHKG1, SRPK3, STK17A, AXL, STK35, MAP3K4, ABL2, SLK, STK16, EPHA7, CDK14, PIK3CG, STK36, IRAK4, PAK2, NEK9, IRAK1, MAPK9, CSNK2A1, PAK4, TIE1, MAP3K6, MAPK10, CSNK1D, LIMK2, DAPK1, CHUK, MAP3K2, NUAK1, EPHB2, IRAK3, DCLK1, TAOK3, AURKC, PIK3CD, PAK6, MAP3K5, SGK2, DAPK2, LYN, PIK3C2B, OSR1, PDGFRB, CSNK1G2, EPHA6, INSR, LIMK1, SGK1, LATS2, DAPK3, SRPK1, DMPK, NIM1K, BMPR1B, DYRK1A, STK39, STK11, TAOK2, PDGFRA, TESK1, SIK2, ACVR1, BMP2K, TGFBR1, ACVRL1, DYRK2, CSNK1A1, BLK, PAK1, NEK6, DDR2, SGK3, EPHA4, PI4KB, CDK16, AAK1, HIPK4, LRRK2, MATK, PIM3, EPHA2, MAP4K2, AURKB, LATS1, PDPK1, ANKK1, PIK3CA, LCK, MAK, DDR1, EPHA8, PIM1, AKT2, PIK3C2G, MAP3K15, EPHA5, AKT1, CSNK2A2, EPHA1, CSNK1G3, CDK17, AKT3, SRC, RPS6KB1, CDK15, MAPK8, STK33, CSNK1E, DCLK2, SYK, NLK, ACVR1B, ACVR2A, ITK, PIKFYVE, MAP3K13, STK17B, DCLK3, TBK1
Column: 6380135.f1.docx-0-DiscoveRx_Gene_Symbol
Caption: Supplementary Figure 1: gene expression of endoderm and ectoderm markers in human iPSCs (iPSC-Foreskin-2 cell line) treated with M1 for 48 hours. Supplementary Figure 2: effect of M1 in CERA007c6 iPSCs. Supplementary Figure 3: gene expression of human iPSCs (iPSC-Foreskin-2 cell line) cultured in differentiation medium for 48 hours. Supplementary Figure 4: gene expression of ATP synthase subunits in human iPSCs cultured in 2D and 3D formats. Supplementary Table 1: kinase profiling of M1 at 10 μM by the KINOMEscan assay  Click here for additional data file

Genes (194): MAP3K20, TSSK3, GRK7, TNK2, FGFR1, CAMK2A, TLK1, ULK1, GSK3A, CIT, ERN1, FGR, GRK1, TTK, GRK2, RIOK1, MINK1, MAPK3, GRK4, MELK, PIP4K2B, BUB1, ROCK2, RIPK1, CLK3, MYO3A, MAP4K5, PRKD3, GSK3B, HASPIN, MAP2K6, MAP4K4, FER, MYO3B, CDK3, PRKG2, TLK2, MARK2, ERBB2, CAMK4, FYN, MARK3, MUSK, HIPK2, FRK, EPHB4, FGFR2, WNK1, RIOK2, PIP4K2C, CHEK2, MAP2K3, PRKCE, ROCK1, CSF1R, FLT1, MAP2K7, MST1R, RIPK2, MYLK4, WEE2, MAP2K4, FGFR3, CAMKK1, STK25, CDKL2, PRKCD, STK32B, CAMK1D, MET, PRKCI, WNK2, ULK2, PKN1, CDK8, PTK2B, GAK, PRKX, MAP2K1, MTOR, BRSK2, CAMK1G, CAMK2B, PLK1, CDKL5, MAP3K11, STK32A, CLK4, CDK4, MYLK, CDK5, HCK, STK3, NEK2, TNNI3K, NEK4, MKNK2, FGFR4, ROS1, CAMK2D, TEK, CDK7, HIPK3, MERTK, TSSK1B, PKMYT1, SIK3, WNK4, PTK6, PLK2, VRK2, CSK, CDKL3, MAST1, CDK11A, RAF1, PLK3, MST1, KDR, PRKD2, PIK3C3, MAP2K2, MAP3K9, CLK2, PTK2, TYRO3, STK32C, CASK, PRKCQ, CDK11B, WEE1, CLK1, PRKCH, EIF2AK2, WNK3, GRK3, MAP3K10, NTRK3, ERBB4, MAPK1, TNIK, PRKG1, DSTYK, CAMK1, STK26, PKN2, FES, BRSK1, CDK13, BTK, MAPK15, PLK4, STK24, TXK, MAP3K19, ZAP70, MAPK7, EPHB6, CDK9, NEK10, CAMKK2, RIPK4, NTRK1, MYLK2, TNK1, NTRK2, ULK3, MARK1, RET, CDC42BPB, MAPKAPK2, MARK4, FLT4, FLT3, NEK3, NEK1, RIOK3, TRPM6, ERBB3, MKNK1, MAPKAPK5, CDKL1, CAMK2G, STK38L, CDK2, PIP5K1A, CDC42BPA, HIPK1, BRAF, PRKD1, MAP2K5, CHEK1, NEK11, PIP5K1C
Column: 6380135.f1.docx-0-DiscoveRx_Gene_Symbol_1

Paper: PMC6770295
